Gene lists read by software from the paper's tables and supplementary files (Rummagene). Names were converted to human gene symbols, whatever the organism studied; row order is not kept.

Genes (316): ACKR1, ACP6, ADAM15, ADAMTS4, ADAMTSL4, ADAR, ADORA3, AHCYL1, AIM2, ANKRD34A, ANKRD35, ANP32E, APH1A, AQP10, ARHGAP30, ARHGEF11, ARHGEF2, ASH1L, ATF6, ATP1A1, ATP1A2, ATP1A4, ATP1B1, ATP8B2, B4GALT3, BCAN, BCL9, BGLAP, BLZF1, BNIPL, BOLA1, C1orf226, C2CD4D, CADM3, CASQ1, CD160, CD1D, CD1E, CD58, CD5L, CDC42SE1, CELSR2, CFAP45, CGN, CHD1L, CHRNB2, CHTOP, CIMAP3, CKS1B, CLK2, COPA, CRABP2, CRCT1, CREB3L4, CRP, CRTC2, CTSS, CTTNBP2NL, DAP3, DCAF6, DCAF8, DCLRE1B, DCST2, DDR2, DENND4B, DRAM2, DUSP12, DUSP23, EFNA1, EFNA3, EFNA4, ELAPOR1, ENTREP3, ETV3, ETV3L, F11R, FAM78B, FCER1G, FCGR2A, FCGR3A, FCRL2, FCRL4, FCRL5, FCRL6, FCRLA, FCRLB, FDPS, FLAD1, FLG, GATAD2B, GBA1, GDAP2, GJA5, GNAI3, GOLPH3L, GON4L, GPA33, GPATCH4, GPHRA, GPHRB, H2AC21, H2BC21, HAO2, HAPLN2, HAX1, HCN3, HDGF, HMGCS2, HSPA6, IFI16, IGSF3, IGSF8, IGSF9, IL6R, ILF2, INKA2, INSRR, INTS3, IQGAP3, ISG20L2, ITLN1, ITLN2, JTB, KCNA2, KCNA3, KCND3, KCNJ10, KCNJ9, KCNN3, KHDC4, KIRREL1, KRTCAP2, LCE2A, LELP1, LINGO4, LMNA, LMX1A, LORICRIN, LRRC52, LRRC71, MAGI3, MCL1, MEF2D, MEX3A, MGST3, MINDY1, MLLT11, MPZ, MRPL24, MRPL9, MSTO1, MTMR11, MTX1, MYBPHL, NAXE, NBPF20, NBPF8, NCSTN, NDUFS2, NECTIN4, NES, NGF, NHLH1, NHLH2, NIT1, NOS1AP, NOTCH2, NOTCH2NLA, NPR1, NR1I3, NRAS, NTNG1, NTRK1, NUDT17, NUF2, NUP210L, OAZ3, OLFML2B, OR10J5, OR10K1, OR6N1, OR6P1, OTUD7B, PBX1, PBXIP1, PCP4L1, PDE4DIP, PEA15, PEAR1, PEX11B, PFDN2, PGLYRP4, PHGDH, PIAS3, PIGM, PIP5K1A, PKLR, PLEKHO1, PMF1, POGZ, POLR3GL, POU2F1, PPM1J, PPOX, PRCC, PRKAB2, PROK1, PRPF3, PRR9, PRUNE1, PSMB4, PSMD4, PSRC1, PTGFRN, PYGO2, PYHIN1, RAB13, RAB25, RBM8A, RFX5, RGS4, RGS5, RHBG, RIIAD1, RIT1, RORC, RPRD2, RUSC1, RXRG, S100A1, S100A10, S100A12, S100A13, S100A14, S100A16, S100A2, S100A3, S100A4, S100A5, S100A6, S100A7, S100A7A, S100A8, S100A9, SARS1, SCNM1, SDHC, SEC22B, SEMA4A, SEMA6C, SF3B4, SFT2D2, SHC1, SHE, SLAMF1, SLAMF8, SLAMF9, SLC25A24, SLC25A44, SLC27A3, SLC39A1, SLC50A1, SMG5, SNAPIN, SNX27, SPAG17, SPRR2A, SPTA1, SSR2, ST7L, STRIP1, STYXL2, SYCP1, SYT11, SYT6, TADA1, TAGLN2, TARS2, TBX15, TCHH, TCHHL1, TDRD10, TENT5C, THBS3, THEM4, THEM5, TMCO1, TMEM167B, TMEM79, TMOD4, TOMM40L, TPM3, TRIM33, TRIM45, TRIM46, TSACC, TTC24, TTF2, TUFT1, TXNIP, UBAP2L, UBE2Q1, UBQLN4, UFC1, USF1, USP21, VANGL1, VANGL2, VAV3, VSIG8, VTCN1, WARS2, YY1AP1, ZBTB7B, ZNF687, ZNF697
Column: suppletables_bbaf325.xlsx-ST7-Unnamed_6

Genes (20): CHAF1A, CUX2, EDEM2, ESD, EXPH5, FNTA, GAS2L2, GIPC3, GLTP, ISL2, MACF1, MSRA, PIP5K1C, RGS10, SH2B3, SH3YL1, SLC22A2, SPSB4, SYNGR1, TAFA2
Column: suppletables_bbaf325.xlsx-ST12-Unnamed_6

Genes (343): ACKR1, ACP6, ADAM15, ADAMTS4, ADAMTSL4, ADAR, ADORA3, AHCYL1, AIM2, ANKRD34A, ANKRD35, ANP32E, ANTXR2, APH1A, AQP10, ARHGAP30, ARHGEF11, ARHGEF2, ASH1L, ATF6, ATP1A1, ATP1A2, ATP1A4, ATP1B1, ATP8B2, ATXN2, B4GALT3, BCAN, BCL9, BGLAP, BLZF1, BNIPL, BOLA1, C1orf226, C2CD4D, CADM3, CASQ1, CD160, CD1D, CD1E, CD58, CD5L, CDC42SE1, CELSR2, CFAP299, CFAP45, CGN, CHAF1A, CHD1L, CHRNB2, CHTOP, CIMAP3, CKS1B, CLK2, COPA, CRABP2, CRCT1, CREB3L4, CRP, CRTC2, CTSS, CTTNBP2NL, CUX2, DAP3, DCAF6, DCAF8, DCLRE1B, DCST2, DDR2, DENND4B, DRAM2, DUSP12, DUSP23, EDEM2, EFNA1, EFNA3, EFNA4, ELAPOR1, ENTREP3, ESD, ETV3, ETV3L, EXPH5, F11R, FAM78B, FCER1G, FCGR2A, FCGR3A, FCRL2, FCRL4, FCRL5, FCRL6, FCRLA, FCRLB, FDPS, FLAD1, FLG, FNTA, GAS2L2, GATAD2B, GBA1, GDAP2, GIPC3, GJA5, GLTP, GNAI3, GOLPH3L, GON4L, GPA33, GPATCH4, GPHRA, GPHRB, H2AC21, H2BC21, HAO2, HAPLN2, HAX1, HBA2, HCN3, HDGF, HMGCS2, HSPA6, IFI16, IGSF3, IGSF8, IGSF9, IL6R, ILF2, INKA2, INSRR, INTS3, IQGAP3, ISG20L2, ISL2, ITLN1, ITLN2, JTB, KCNA2, KCNA3, KCND3, KCNJ10, KCNJ9, KCNN3, KCNQ1, KHDC4, KIRREL1, KRTCAP2, LCE2A, LELP1, LINGO4, LMNA, LMX1A, LORICRIN, LRRC52, LRRC71, MACF1, MAGI3, MAP3K7, MCL1, MEF2D, MEX3A, MGST3, MINDY1, MLLT11, MPZ, MRPL24, MRPL9, MSRA, MSTO1, MTMR11, MTX1, MYBPHL, NAXE, NBPF20, NBPF8, NCSTN, NDUFS2, NECTIN4, NES, NGF, NHLH1, NHLH2, NIT1, NOS1AP, NOTCH2, NOTCH2NLA, NPR1, NR1I3, NRAS, NTNG1, NTRK1, NUDT17, NUF2, NUP210L, OAZ3, OLFML2B, OR10J5, OR10K1, OR6N1, OR6P1, OTUD7B, PBX1, PBXIP1, PCP4L1, PDE4DIP, PEA15, PEAR1, PEX11B, PFDN2, PGLYRP4, PHGDH, PIAS3, PIGM, PIP5K1A, PIP5K1C, PKLR, PLEKHO1, PMF1, POGZ, POLR3GL, POU2F1, PPM1J, PPOX, PRCC, PRKAB2, PROK1, PRPF3, PRR9, PRUNE1, PSMB4, PSMD4, PSRC1, PTGFRN, PYGO2, PYHIN1, RAB13, RAB25, RBM8A, RFX5, RGS10, RGS4, RGS5, RHBG, RIIAD1, RIT1, RORC, RPRD2, RUSC1, RXRG, S100A1, S100A10, S100A12, S100A13, S100A14, S100A16, S100A2, S100A3, S100A4, S100A5, S100A6, S100A7, S100A7A, S100A8, S100A9, SARS1, SCNM1, SDHC, SEC22B, SEMA4A, SEMA6C, SF3B4, SFT2D2, SH2B3, SH3YL1, SHC1, SHE, SLAMF1, SLAMF8, SLAMF9, SLC22A2, SLC25A24, SLC25A44, SLC27A3, SLC39A1, SLC50A1, SMG5, SNAPIN, SNX27, SPAG17, SPRR2A, SPSB4, SPTA1, SSR2, ST7L, STRIP1, STYXL2, SYCP1, SYNGR1, SYT11, SYT6, TADA1, TAFA2, TAGLN2, TARS2, TBX15, TCHH, TCHHL1, TDRD10, TENT5C, THBS3, THEM4, THEM5, TMCO1, TMEM167B, TMEM79, TMOD4, TOMM40L, TPM3, TRIM33, TRIM45, TRIM46, TSACC, TTC24, TTF2, TUFT1, TXNIP, UBAP2L, UBE2Q1, UBQLN4, UCK1, UFC1, USF1, USP21, VANGL1, VANGL2, VAV3, VSIG8, VTCN1, WARS2, YY1AP1, ZBTB7B, ZNF687, ZNF697
Column: suppletables_bbaf325.xlsx-ST15_MWAS_GWAS-Unnamed_4; suppletables_bbaf325.xlsx-ST16-Unnamed_4

Paper: PMC12232425
